Paper: PMC8758674
Source: Rummagene, which extracts columns of genes from supplementary tables. Genes are given as human symbols even where the study used another organism, and not in the table's order.

Column: 41598_2021_Article_4678.nxml--mRNA
Caption: P values and BH corrected p-values (adjusted for multiple testing) are listed in Table **3**  Univariate Cox regression analysis of differentially expressed genes between with high- versus low- invasive front for predicting EFS in muscle invasive urothelial carcinomas treated by cystectomyTNFRSF17CD38CSF2RBPOU2AF1CD79BSLAMF7IRF4CXCL13PIK3CGCD2IRF8IL10RAITGB2
Genes (25): BTLA, CCL17, CCL19, CCL5, CD22, CD27, CD3D, CD79A, CD79B, CD8A, CHIT1, CTLA4, CXCL10, CXCL11, CXCL13, CXCL9, GZMK, IDO1, IRF4, ITK, LTB, POU2AF1, S100A8, SLAMF7, TNFRSF17

Column: 41598_2021_Article_4678.nxml--Gene_Symbol
Genes (13): CD2, CD38, CD79B, CSF2RB, CXCL13, IL10RA, IRF4, IRF8, ITGB2, PIK3CG, POU2AF1, SLAMF7, TNFRSF17
